Paper: PMC6957340
Gene lists read by software from the paper's tables and supplementary files (Rummagene). Names were converted to human gene symbols, whatever the organism studied; row order is not kept.

Column: pone.0227067.s001.docx-0-Upregulated_Gene
Caption: sequenced. Principal component analysis plots showing global changes in gene expression (Fig A in **S1 File**)  Supporting information file containing nine supplementary tables (A-I) and five supplementary figures (A-E). (DOCX)  Click here for additional data file
Genes (112): STAT2 PID1 HFE SUSD1 TMEM80 NDRG2 TMEM38A CASP1 PLEKHN1 MXD3 NHSL3 GAS1 C21orf58 LOC728392 ATOH8 CGN CMKLR2 EDN2 SLC29A4 MDK C14orf132 GCH1 ZNF251 PARP14 PTCHD4 SLC33A2 CCNE2 GALNT16 APLP1 HSD11B1L VSIG10L TMEM129 OASL SLC22A17 KREMEN2 NFKBID GRTP1 BCORL1 HLA-F HLA-B PWWP2B LBH ARMCX2 RAP1GAP2 TLCD3B MAP2 RPS6KA5 USP2 KLHL17 CDH6 RUSC1 ANKRD44 SSTR1 PAQR6 IRF9 IFI6 HTR1D KRT17 COL4A6 TSPAN15 CTF1 E2F1 LTBP2 TMEM59L MLLT11 OSR2 LEPR MR1 SLC1A3 DERL3 HPCAL4 PKIA PLAAT4 APCDD1 ARMCX1 IFNLR1 ARHGEF25 C8orf48 FAM131A HDHD3 PROS1 LAMP3 ABAT IFI44 OAS2 AUTS2 P2RX4 RAB38 ZBED8 SBK1 CENATAC CASTOR1 DAGLA TMEM132A DCHS1 SLC6A16 TRIM65 STARD4 GREB1L ASS1 TMEM54 ZNF274 FBXO32 RAB26 ANO8 MYO1D WIPF1 DDX60 RGS2 SLPI H1-0 FGD4

Column: pone.0227067.s001.docx-0-Downregulated_Gene
Genes (58): PSPC1 FBXO30 H2BC9 TRIB2 PDK1 L3HYPDH IRS2 ZBTB37 ADAMTS16 PIK3CA NOG FOXA1 H2AC17 NUP35 CABLES1 SYT12 ZNF121 H3C2 SGO2 H1-5 NFATC2 KIF18A RNF217 SLC7A5 PPP1R10 FNBP1 PCF11 SPRY4 PLK1 TNFRSF10D DTD2 JUN STK17A ALG2 TFB2M TRIB1 MYC FAM20C LRIG2 H1-3 H1-2 SMIM11 PRKCH MATN2 LIF PDE1C ITPR1 ELL2 EGLN1 CLK4 H2BC5 ZNF26 ZNF469 SLC25A32 CCNB1 BACH1 SCNN1A ITGB8

Column: pone.0227067.s001.docx-6-Upregulated_Gene
Genes (15): ZFP36 NTAN1 RPS27L GBP1 NR6A1 ULBP2 MSMO1 NMRK1 UBL3 SMIM30 LYSMD2 TRIM58 MLLT11 WDR83OS RGS2

Column: pone.0227067.s001.docx-6-Downregulated_Gene
Genes (42): PABPN1 ENDOG AGAP6 DDIT4 AARS1 TIGD2 ZNF559 CARS1 LENG1 ERN1 CYSRT1 COBL HSD3B7 ZNF44 DNLZ PINX1 ZNF256 TMEM186 STC2 SNRNP35 KDM4D GDF15 SYCE2 WDR45 ZNF564 CEBPG MOCOS NGF GPT2 ATF3 ETS2 SLC7A5 GADD45A ARHGEF2 VEGFA SLC3A2 RGS3 PPP1R15A PRELID3A PSAT1 HARBI1 ZNF530

Column: pone.0227067.s001.docx-7-Upregulated_Gene
Genes (99): GDF6 FSCN1 HSPA1B SEMA7A PDCD1LG2 SNAI2 RIMKLA WNT7B TAGLN2 EBPL CHPF2 CITED2 IL18 SEMA3A HHIP NT5DC2 PLXNA2 USB1 PRDX1 PODXL WDR83OS LPCAT4 DNAJA1 PTGES VEGFB ESRRA HSPA8 NPIPB5 ATP5MC1 NPM3 SERPINE1 ACTB ERCC2 PMEPA1 NMT2 NAV3 PPP1R13L NDUFA3 SLC61A1 APLN EFNB3 BMP4 RTL8C ABHD17C DIPK1A CLDN11 NT5E HOXC13 FAM89B NF2 HM13 CLCF1 TET1 HSPA1A RAB3A EIF5AL1 S100A16 PTGER2 VEGFC NAV1 PSMD6 MCAM OTUB2 MSMO1 SENP3 ARL2 PDE9A PIM2 INSYN2B F2R MYL6 PIANP LAMTOR4 ISY1 ARHGAP22 COL1A1 FASN IMPDH1 NOTCH3 TIMP1 GJA1 IDI1 RNF145 LDLR ARHGDIB GSTO1 INSIG1 MT1X VAT1L SLC29A1 RPL27 VCL PSMB2 PFKM TUBA4A LSM3 CRYZ MGLL SLC6A6

Column: pone.0227067.s001.docx-7-Downregulated_Gene
Genes (137): ZBTB14 AJUBA TADA2A ELAC1 NBPF1 TOP3A SMAD1 SLFN5 KAZALD1 CEBPD CTH BSN ZFP41 ZCWPW1 SERPINA3 PPP1R15A ZBED3 ZNF558 ZNF875 PTPN4 PRELID3A FUT1 RHOU SLC6A9 APOL6 WDR31 C2orf81 RFX3 STOX1 HERPUD1 DAPK2 CEBPG ZSCAN31 SYBU TIGD6 GPT2 STON2 YARS1 TUFT1 ERMAP DENND1B PGGT1B MTCL3 BLZF1 STC2 DDR2 ENTPD5 PPM1E METTL14 ZSWIM3 ERI2 PDE4D UNC5B ABCA1 ITGA10 FBF1 C1S SLC67A1 ZFP28 TCHP GDF15 TTLL1 VEGFA OSCP1 RFFL ATF3 PCLO ALDH1L2 ZNF426 RBM43 ZNF844 SLC66A3 ZNF563 ZNF350 LYRM9 KIF21B ZNF26 YBEY MOCOS BLTP3A ZCCHC8 DZIP3 CCDC171 RP9 TPK1 ZNF564 LONRF1 ZNF425 TIGD2 RNF19B N4BP2 LRRC8B P2RX6 SIRT5 SAYSD1 CPLANE2 RGS3 MTHFD2 KLF4 ZNF518A PSAT1 SH3TC1 SLC3A2 DHRS2 LETMD1 PAPPA MORN1 ZNF569 SLC24A1 DUSP8 ZNF441 IRF1 SLC37A1 ANKMY1 ZNF543 MPPE1 ABLIM2 GADD45A AARS1 ZNF528 SPEF2 ZC3H6 CARS1 FGFR2 ERN1 ZNF460 PKD1 CBS SLC16A9 PABIR3 MXRA8 LRRC37B TUBE1 LMO4 PRIMPOL SLC7A1 CRCP

Column: pone.0227067.s002.xlsx-BPIFA1_Stimulation-Unnamed_0
Caption: genes responding to BPIFA1 and 1324 genes responding to BPIFB1 compared to untreated cells (**S1 Table**)  Differentially expressed genes after BPIFA1 or BPIFB1 treatment of IB31 cells.(XLSX)  Click here for additional data file
Genes (1051): GABPB1 ALS2CL CKB CDV3 TMEM129 PTPRN VASN PASK ENHO PRELID3B MYO1D NAT14 WDFY3 ZEB1 ITGBL1 GAPDHS ZNF500 MZF1 CCDC18 PSPC1 SCAMP1 ARHGAP11A LIME1 ZNF700 CCDC102A CIRBP TMEM123 NECTIN4 CHTF18 SGO2 CLIP2 IDUA GTPBP10 HLA-B TTK SON ZNF688 L3MBTL1 LDB1 RPP25 SDF2L1 KANK2 MRPL55 RAP1B GRN DPM3 FAM204A MESP1 MAK16 FAM117B PDK1 HDAC11 SBNO1 C1D MED7 FASTKD1 CEP83 NUDT14 NECAB3 CHMP3 MZT2A ISL2 SOCS5 IKBIP FAM131A SCAND1 HLA-C GALNT16 ARHGAP5 SNAI1 DCAF6 PIK3C2A NUBP2 LTBP1 SFI1 MTLN CTSH LENG8 ATP11C NGRN NMNAT2 P2RX4 MIIP TIMP3 TP53I13 HLA-A JMJD1C H1-0 CHMP2B RAPH1 TENT4B ZSCAN22 ASH1L ITPKA ELOC ZC3H12C DPF1 MID1IP1 TMEM121 LBH BMPR2 NMD3 RBMS1 H1-3 CARNMT1 RPS18 BRAT1 HES4 AKAP11 CCDC9 MPP2 BCL7C FBXO32 ZNF770 HIF1A MZT2B OPA1 EML2 MACROH2A2 TENT2 ATRX ZNF324B SPTBN2 BHLHE41 NOXO1 HAUS6 NUDT18 SAC3D1 BIRC6 DNM1 MAT2A ZFAND5 AMH TESMIN RABEP2 CCDC24 RTN4R APBB1 B3GNT5 PHPT1 SEC22B ZCCHC2 IP6K2 H1-10 AP1S2 MCM5 LACTB TEDC1 FHIP2A BBS10 KNSTRN RPS6KL1 TRIB1 CDK6 PGRMC2 COL27A1 ZNF646 UBE2W CORO6 TAF1D ARHGAP45 IL1RAP EEF2KMT KLHL25 PABPC1L SLX9 ATM NKRF PDP1 TREX1 BNIP3L CD109 SOCS6 EEF1E1 PPFIA3 SEMA3D CEP135 EIF2A PRKACG RPL39 ABHD13 SNTA1 OASL DOK4 PTX3 NHERF2 AGPS NHSL3 DDAH1 CAPN5 ASB13 XPO1 SMCHD1 PDE6D GLMN FANCG NAP1L1 DVL2 TRMT10C PDLIM5 COL4A2 SPSB2 RB1 HAPSTR1 SLC25A29 POLM B3GAT3 G2E3 NPDC1 SEZ6L2 ITGA7 SIX5 RHBDD3 SNAPC1 MACROD1 GGT7 NRAS SAT2 COL7A1 TM9SF3 ANKRD28 DCAF15 GIGYF1 GLI4 CARMIL2 KCNAB2 SPRED1 NBEAL1 TOP2A ZNF428 MIS18BP1 RARS1 SMARCA5 LTBP4 KTN1 USP9X COMTD1 CLK4 CDCA2 MDK MMADHC CHD1 GLCE IFI6 TYK2 POMGNT1 TACSTD2 MET H1-5 EFR3A TAGLN CEP131 ARL5A REV3L PRPF38B ZNF784 KRT17 COPS2 EPHX1 CAPZA2 SSR3 PLPP3 STX1B CREB3L4 RND3 CALM2 YJU2B NDOR1 CCHCR1 WDR83 TMEM38A SCOC PURB POLD1 ARHGAP33 MKI67 C21orf58 ZMYM1 CRLS1 SLC38A1 LIMA1 C1orf35 AURKA CEP55 NDRG4 RAD18 BIRC2 TMTC3 DNAH11 CCDC8 NFAT5 BCL10 LSM5 TBC1D23 ERCC6L CCDC22 KMT5C CCNB1 CABLES1 MAP3K6 FASTKD3 HAGH ANKRD9 COL8A1 GTF2IRD1 NSUN5 POLR2M ABCE1 S1PR3 TRPV1 RAB18 ZBTB33 CHML SMIM13 FDX2 SV2A LIMK2 ATG2A DIRAS1 CAB39 ASF1B SHROOM1 UTP20 SLC66A1 KPNA4 EIF5A2 ARHGEF10L TBL1XR1 MICB ESCO1 FBXO17 PALM TRAM1 AZI2 CORO2B PAOX HLA-F ARVCF CLIC4 LYPLA1 SLC11A2 ZNF589 LIMD2 UFM1 WWP1 LRRC58 NF1 DPM2 BDP1 DEAF1 TNPO1 PTPN14 CEP170B AKAP12 FRMD6 DPP7 CHURC1 ITPRIPL2 TMEM33 DMTN HDHD3 ARL6 IL17RC SPPL2B WRAP73 TNK1 STK17B YJEFN3 GCLM ACBD4 KNL1 KLHL17 PARVB PGGHG GLRX3 TFPT HPCAL4 KCTD12 PDZD4 AP1AR SHOC2 KLF5 FAR1 RPL36A AAK1 ALDH16A1 AHNAK OSTC ULK3 PTPN12 SH2B2 PLAAT4 C14orf93 REX1BD LCOR NEURL1B NFATC2 HMMR HSPH1 MED21 TAF1C SLC33A2 MVK CENPF LRWD1 ARHGEF16 MFGE8 VGLL3 GOLGA4 DCUN1D5 VPS13A YOD1 SEC24A SLC9A3 TPX2 IPMK KPNA3 ZNF654 HYCC1 DLD GRK2 RPS10 CCNA1 TMED5 DNAJB4 BTN2A2 H3C2 DLGAP5 GLRX SRP54 SLC38A6 SLC16A1 PYROXD2 EVI5L NECTIN3 C19orf25 MEA1 ZFHX4 ETS1 CBX3 KLHL36 NMRAL1 BST2 HDAC2 SLC25A42 DDX17 LTB4R UBE2V2 MZT1 CDC42BPA SINHCAF BMP2K SYNE2 PTP4A2 ZNF316 STRN3 FUOM ADGRG6 ZGLP1 RBPJ CRYL1 ARHGAP31 LRP3 NDUFC2 SPRY4 NDUFS8 NDUFS6 WDR36 PNKP PFDN4 FMN1 RC3H1 PAK2 TXNRD1 RRAS2 SLC35B3 EIF3J ENGASE NR1H2 LRRC40 RNF215 UGP2 SEMA4C KREMEN2 TAX1BP1 GADD45GIP1 EIF1AX TOP6BL VANGL2 LMNTD2 FBLN5 ANO8 ABCA7 GDAP2 BZW1 ZRANB2 ZWILCH C1QL4 SLC39A10 LRRC45 SLC35G1 BACH1 UROD RASSF5 AKNA GTPBP3 FOXA1 FLT3LG HOOK3 C14orf132 IGFBPL1 PCF11 TRUB1 ABHD8 FTL FRMD3 E2F1 DNTTIP2 NFATC2IP ZNF362 LRCH4 KRAS TWF1 CCNH MTMR2 KLHL22 NOC3L FASTKD5 PM20D2 AGPAT5 ATP2B1 CCDC88A KIF11 PKP3 CENPE ATG16L2 ZNF100 CPT1C LSM7 NIFK USP15 WAPL OTUD6B SLC25A32 RNF139 TCF19 CNEP1R1 ADSS2 HIBCH NAA15 TELO2 ARHGEF25 SPEG TOP2B TMEM9B CYBA LHPP PLOD2 DNAJC2 TMEM126B MR1 ASPHD1 ASS1 CRBN PKMYT1 FAAP100 LMF2 MEIS3 IRX1 CASZ1 BORA PPTC7 B3GNT9 FZD9 DENND2A CCDC78 TP73 SLC60A2 MMP24 TXNDC16 IL22RA1 HEMK1 NDUFAF4 DDRGK1 ARSA TAF4B FBXL15 CDC27 HSD17B1 MVD CHST10 EEF1AKMT2 ABHD11 KPNA2 IGFBP5 B9D1 EEA1 UQCC3 LTN1 CHDH KIF5B HR ZMPSTE24 SMIM15 TMEM167A SLC16A7 ZC3H10 RHOQ MC1R ATP11B SLC12A8 NAGLU NACAD DCUN1D1 MAD1L1 RHOV CTNNAL1 PAXX GALK1 NPTXR NFIA SESN1 ESF1 TNFRSF25 KCNQ3 VPS13C OSBPL5 ZNF775 SKA3 SLC35A3 CDKN2C SKA2 PPOX USP35 SUSD1 ZNF274 NME3 DGCR6 WDR43 ZNF446 MEGF6 NUDT8 STMP1 UBE2D1 GTF3C4 SIX4 BUB1B SRP9 SLK FAM171A2 MXD3 GPSM1 FIZ1 PALM2AKAP2 SLC4A3 MAP3K11 CEACAM19 GJA1 SLC29A4 NABP1 PCNP PLAGL1 PCDHGB5 FGF2 FHIP2B MCM2 MIMS1 COQ8A PRRT3 MCRIP1 OTUD4 HES6 TMEM141 PSMC3IP FAM50B LZTS1 GAS2L3 SFPQ TAF6L MIPEP TFPI MAP4K5 RPS19 RNF13 PCED1A GJD3 PRPF39 DEPDC1 PIGA TSTD1 CPZ KIF3A RRAGD NDUFB3 PEX16 TNFRSF13C MYLIP TRIM65 ATG2B SHQ1 PLEKHH3 MUTYH RANBP2 AMDHD2 MARVELD1 RECQL4 PAQR6 CNOT7 VWA1 ACTR3 HSD17B10 SLC25A51 PPP1R12B TMEM98 MRPL4 MED13 MTRF1L NAV2 PARPBP VTA1 MPG FERRY3 HOXA11 SACS PAPOLA ANKDD1A SACM1L NUDCD1 KHDC1 CHORDC1 PRKAR1B RAP1GAP2 TXNIP C20orf204 TBC1D10A DCXR ADAM15 CROCC DOHH ANKRD13B ANP32E KIF18A RIN1 GPR180 PCOLCE2 STUB1 TFB2M AMMECR1 EEPD1 RICTOR COL6A1 ATOH8 ZNF281 IPO8 SLC22A23 IKZF5 GSDMD H2AJ PTBP3 LLGL2 CYFIP2 NFYB QTRT1 MFN1 ARV1 LSM3 PAFAH1B2 KITLG COMMD4 ACAP3 KIF14 GPSM2 LIMCH1 ASL RNF149 PPDPF ORMDL1 EGFL7 FBXW4 LTV1 PRR22 TENT5A XRCC4 LRP4 QSER1 NOL3 UTP15 ANLN NUDT1 RPP25L TIRAP PCGF5 RILP RPF2 FBXW9 NUS1 HEATR1 ARPC1B NUFIP2 PC OGFOD2 HSD11B1L GPR153 CAMK2N2 EIF4E TNFRSF10D ZNF800 DST MAP3K10 ARHGAP29 ANKRD12 DNAJC24 GMFB YWHAZ INSIG2 CYBC1 ST3GAL3 ASPM MBNL1 FBXL12 HTR1D IL6ST ECT2 CKS2 SLC2A4RG CCNYL1 SEC24B ANKRD6 KRT81 PRP4K CHRDL1 SLC12A2 PIDD1 DLG1 COL4A6 ELL2 CCS TVP23B TMEM8B TRPM4 PPP1R16A DTX3 GRAMD4 KIFC2 FKBP2 ARFRP1 A1BG BRF1 GNPTG PPP1R37 CDPF1 SMC4 CEMIP2 FBXL8 CCAR1 ADAMTS7 NADSYN1 DEK CBX2 RELL2 HCN3 ARHGEF1 ANKRD33B HAGHL SDHAF1 MDN1 ARMCX2 DCBLD2 UQCC2 GPC2 PRKAG2 CLK1 DBF4 NFASC KRABD3 SBK1 RAD9A PIGZ GNPNAT1 UBLCP1 PPP2R5A RDX CACNB1 LIPT2 NPIPB3 SCRN2 USP34 NAF1 LTBP2 AHCTF1 PCDH1 PTRH1 SUV39H2 TRIM3 RPAP2 PNKD ARPP19 MMP15 VEZF1 CCDC28B PLEKHG5 GMIP PSMB8 ATP7A SYT14 PACSIN3 ST6GALNAC4 GLS CUEDC2 QKI ZGPAT SNRPE IQCC PRKCH TMEM59L FOXN2 CCDC59 MRPL2 SLC39A13 TSLIG3C SFN RAPGEF6 UQCC5 AHR FAM53B IGFLR1 ITGB8 SSR1 LIFR FNDC10 CLEC2D HAPLN3 MOGS ZSCAN18 ADGRB2 SYNCRIP CISD2 CYTH1 PLK2 SLC9A5 GLUD2 SPOPL CEP20 CD58 NDUFA11 DZIP1L OXLD1 AKIP1 SENP6 ADAM9 UBE2J1 SLC18A2 NAMPT CLASRP GNG12 ARHGEF40 PPAT TMEM54 TONSL RSBN1L RNF166 NUP35 CAPG TRIM59 PDZD8 ARHGAP12 ASPSCR1 ABHD16B PLEKHA4 STARD10 ZFAND2A P3H3 LPP CDT1 CISD3 RAB8B RBM42 SIVA1 HSPE1 FBXO30 VAPA MAOA ROBO3 ARSJ TASOR2 DHRS1 FIBCD1 ERGIC2 HSPB1 ZNF747 LPAR1 GFER CHPF PLEKHF1 LMBRD1 VMA21 PDE1C NDC1 NXT2 MICAL1 RB1CC1 PAQR8 PHLDA3 ACSL3 ARL6IP1 ERCC6 OSBPL8 SVEP1 ZNF22 KREMEN1 CHIC1 UACA ITGA11 KIF20B PRX SPC24 ZFYVE19 AAMP ATF2 WDR90 UTRN SMARCD3 ALG14 SLC38A2 ZNF205 MIEF2 THAP7 DDX21 APLP1 SLC4A7 MRPS26 BTAF1 TFPI2 NT5C3A TCIRG1 USP14 OSBPL7 NPC2 RILPL1 BNIP2 RUNX1 ZBTB46 TMEM79 ORAI3 KCNMA1 ZNF292 STK17A LHX2 MYC SCNN1D ARL4D

Column: pone.0227067.s002.xlsx-BPIFB1_Stimulation-Unnamed_0
Genes (1239): PTPN14 G2E3 PPTC7 ZNF446 PHLDA1 ASF1B SNRNP48 TES C1orf35 ARHGAP33 POMGNT1 SNX8 ZSCAN18 ZGLP1 RBMS1 ARHGEF1 HSD11B1L KLF5 KBTBD6 ZNF292 CHORDC1 ROBO3 ACOT9 PSMC3IP VAMP1 SDR39U1 TRIM7 PCYT2 GJD3 CCDC9 GAA HCN3 SLC60A2 GPR180 CAMK2N1 TRIB1 TACSTD2 NDUFA11 CHDH LPP EPHX1 TRAM1 MRPS26 GSPT1 SQSTM1 ACTR3 ADGRA2 APBA1 LHX2 SPRY4 GPR153 SLC50A1 ITGA2 NEIL1 CCDC51 ADAMTS7 ALCAM CORO6 POU6F1 PSMB9 KDM3A L3MBTL1 CCDC8 H2AJ THAP1 ASPSCR1 ZNF250 GFER SCAMP1 DPH3 P2RX4 ZNF480 ZMAT3 CDC26 DHRS11 SMS KLHL26 C6orf47 NMD3 IGFLR1 AK1 GTF2E2 SYNE2 PLAGL1 TLCD1 PPFIBP1 FGFR3 SERPINB8 SHROOM2 CCDC107 MIIP LYPLA1 SLC4A3 CBX2 AURKA SLC9A3 TEF GGT7 NEURL1B PURB PTP4A2 RHOBTB2 THUMPD1 TIMP3 CDC27 HDGFL2 MAMDC4 PHC3 TNIK AP3S1 FRMD6 STK26 RGS3 SMARCD3 CCNYL1 NCBP1 HAPLN3 HLA-C DOK4 PCED1A DGCR6L ZBTB33 CDK18 RIN1 CCHCR1 GCLM BPNT2 SYT12 ZWILCH KCTD12 FAT1 ATP2B1 OSBPL5 RAPGEF6 ARL4D ARSD SMPD3 MTFR2 ADSS2 BRSK1 DGCR6 BCL7C USP34 UGCG KCNQ3 CNIH4 TOP1 USP24 NDUFS6 LZTS1 SFI1 ELOB RPAP3 UQCC5 RAB18 HDHD3 ZNF654 RAP1B HPS4 UGP2 ZC3HAV1 RIMS3 RAB3IL1 CPEB2 CISD3 SCOC CLDN15 C21orf58 ATF2 MXD3 PCDH1 REXO2 PGGHG IFNLR1 USP9Y SESN1 UTRN FOXE1 MAML2 SEC22B TCAF2 ADGRG6 FIBCD1 TMTC3 FRMD3 GLS TXNRD1 BNIP3 FAM53A PRPF38B C2orf69 RO60 ZNF367 AMIGO2 MIGA2 MYC GNPNAT1 ATL2 LOXL2 ARHGEF10L SNAPC3 FLCN ITPRIPL2 AK4 BTN2A2 ZNF469 PIK3CA TRIM68 ASIC3 WNT3 MVK HES6 RRAGD AMH MEMO1 ADAM10 RPGRIP1L ERO1A C19orf25 HSPB1 APLP1 CASKIN2 SACS UROD ZNF22 SFPQ NUS1 INSIG2 DNMBP NUDCD1 SLC25A51 RPP25 CAPZA2 UBA6 ERMAP REV3L WIPF1 PAN3 MKS1 ZNF362 MCM5 PAXX TMEM123 POFUT4 C4orf33 MIS18BP1 AK6 MLLT3 VGLL3 B9D1 SLC25A16 FANCB TMOD3 PIDD1 GRAMD1C TBX3 SMARCA5 CENPF FAR1 PPIG ZDHHC2 MED21 TMEM86A DNAJC2 ERGIC2 ZNF34 PSMB8 EID1 TMX1 OXLD1 SACK1D MYL12A CERT1 ENDOV PAQR4 PBX1 KLF11 ALDH5A1 NAT14 LIMA1 OPN3 NOC3L DHRS4 SLIT2 SLC2A4RG SKA2 CREB3L4 ZNG1A RILP TP73 SMAD3 PDLIM5 SCNN1A NPR2 ZNF133 SEC23A MRAS ESF1 TMEM129 MID1IP1 ANXA1 HEATR3 CCSAP PTX3 SCARF2 GLRX ASH2L BSN CHML TMEM33 FGF2 SPSB2 SRPX2 PHYH CDC45 SFRP1 KIF14 NAV1 KRABD2 PDE6A TSPAN33 GPX4 PDZD8 NEK8 TFB1M SPTBN2 ZNF707 IQCC NIP7 KPNA2 RNF149 LMNTD2 HAGHL CDT1 APCDD1 SCRN2 PPP1R37 HLA-B LIG4 SLC29A4 ZRANB2 RPS10 POU2F1 PLK2 FASTKD5 MPHOSPH10 ZNF500 CLINT1 MZT1 ALDH16A1 RPL39 RBM12 ENGASE LMO4 NDC1 REEP6 STARD10 NOL3 RPF2 ARB2A TBXAS1 SNX6 PDK2 COP1 LIMK2 DCBLD2 USP30 SV2A SEMA3D NRBP2 FRS3 AGPS ITGBL1 ZNF132 MOAP1 DLD WDR36 HSPA4 SGO2 ZNF839 PPAT ABAT GTF3C4 ATAD5 TPD52 NUP50 P4HA1 DDX3X IDUA ZNF419 SLC9A5 CLK4 ARL5A MACROH2A2 CCDC22 DZIP1L TRIM65 HK2 DAGLA DPP7 KLF15 PGRMC2 XPC A1BG CKAP2 GLCE FBXO44 PYCR2 SBNO1 LIFR ABHD10 SLC38A1 NDOR1 VPS13C ABHD4 STX8 CAP1 ARHGEF19 TELO2 LIN37 DTX3 LACTB MET FBXO17 DLG1 COPS2 LDB1 BIRC6 DCAF13 KLHL17 NDUFB3 DPF1 SAT2 PRP4K RAB11FIP4 SLC35F5 SUOX ERI1 SOCS5 PLEK2 HAND2 AUTS2 TSPAN15 ZNF747 PRKAG2 GNPTG ZNF324B DEK GMPR PPP1R10 RNF215 ITGB8 MMP15 PTCD3 CCDC47 AMMECR1 LRCH4 CEBPB POLR3G KMT2C LRRC40 BIRC2 PALM2AKAP2 FMN1 EDN1 FLNB PDE8B ZMPSTE24 PPP1R15A CTNNAL1 PAK1IP1 SLC48A1 LARP4 RHBDL1 SPEG LMAN1 CEP70 OGDHL HPRT1 KREMEN2 VSIG10 TFPT EPOR COX19 AMD1 ERLEC1 PDK1 FBXW4 CBX4 RAD18 DNAH11 FDXR SLC4A7 ORAI3 HEATR1 NXT2 HELZ PSMG2 CD109 ACAD11 IL22RA1 ELL2 TRMT5 RNF166 POLR2J3 TENT5A ROCK1 ID3 B3GAT3 SBK1 NADSYN1 KPNA3 NR2C2AP RUNX1 RAB1A GTF2IRD1 TIMP4 HYCC1 MORN4 MBNL1 NAPSA PIGZ AP3B2 SLFN12 VPS13A ZFP69B CISH KLF6 TNXB MTRF1L PLEKHH3 ZDHHC20 OGFOD2 SNX14 CRYL1 TGFBR2 THBS4 HBEGF BST2 ASS1 MCM2 MRPL33 HMGB3 KIF5A RPS19 PIK3C2A ARFGAP2 NFAT5 SPRED1 DHX36 TPM1 AHR HR IL11RA DIPK2A LZTS3 ZBTB46 EIF4E SNAI2 RIOK3 LMF2 DENND2A KCNH1 CMC2 CYB5R1 PPDPF ABHD11 TNFRSF25 ZNF862 DLC1 ATRX ARNT2 TMEM254 E2F1 SERPINE2 PFDN4 ANKRD6 JUN SHROOM1 SLC12A7 DDX60 PASK AGTPBP1 THEMIS2 SEC24A KIF5B RHOQ DEPP1 VASN RPL39L TMEM198 ITGA7 ALG14 NKX3-1 STK17A ATP11C PLAAT4 ZNF471 ZNF76 CTSH ANP32E TP53I13 CYFIP2 TCF19 EIF2B2 STOX1 CDKN2C LYSMD4 FBXO45 FAM234A NMNAT1 PTBP3 YWHAZ EXPH5 IP6K3 FBLN5 CBX3 INAFM1 LRRC8C ELOC CLIC4 ARSJ KIF3A PHPT1 HTR1D HOXB9 MDN1 CCNO SLC66A1 SSR3 MAK16 CAMK2N2 OSBPL7 WDR89 TRMT2A LBH DYNC2H1 MIMS1 PCNP SCNN1D VAPA MID1 TMEM126A PGAP3 DUSP9 NUFIP2 GJA1 HSD17B1 TTK UBE2V2 BZW1 ZBTB17 PHLDA3 MTAP CORO2A THAP7 OASL CDPF1 WDR43 ARPP19 LIMD2 TEX10 KRT81 SMCO4 ABCE1 PCF11 CLDN12 GLRX3 SNAPC1 GAS2L1 EIF5B SLC25A29 MESP1 ADCK2 RPP25L NHLRC3 MCIDAS PLPP4 ABHD15 SLC39A10 GALT ALS2CL ZMYM1 LDHA RPS6KB1 NDUFC2 DNAJC17 USP14 DISP2 MAP3K6 DRC8 HDAC2 CDK20 TAF2 RPS6KL1 GEMIN2 CDCP1 SERPINB9 LIPT2 ZNF708 ZNF688 CAB39 CPT1C CCDC102A MAP1A NOL11 VTA1 SMC4 USP18 TFB2M PAPOLA DVL2 PRR16 CEBPA ZNF853 ITGA11 FLI1 C1GALT1 TAF9B KANK2 BUB1B KRTAP2-3 UNC119 GAPDHS CFAP263 ZNF554 DLGAP5 RPL17 TRPV1 PRPF6 ARHGAP11A ECD MICOS10 B3GNT5 SLC35A3 PPP2CB ASPHD1 VMAC ZNF691 PDE1C SLC11A2 ALDH3B1 SALL4 NSUN5 CHGB VMA21 PAG1 PPP1R3B RGS12 IGFBP5 CHST14 DHX58 TTC3 SUGT1 KCNAB2 MANSC1 UBE2W NEMF TCN2 KLHL4 ZC3H15 DCAKD OGFRL1 IKBIP ULK3 TENM2 ASPM SSB DSTN KTN1 ENHO TAB1 NIFK NOG HLA-F INKA2 COL5A3 ST3GAL3 SEZ6L2 TRIB2 USP12 OTUD4 BTBD7 BRME1 PWWP2B TRMT10C EGLN1 ACBD4 EXOSC6 CAPN5 RBCK1 PPOX IRS2 SEC62 NAA15 PKMYT1 KCNG1 GUCD1 RWDD1 VPS13B ANO8 HDAC11 UTP20 MVD MARVELD1 OSMR RHPN1 DDX17 NAP1L1 ZNF517 JAG2 NFATC2IP CBFA2T2 RSBN1 PDZD4 INPP5D USP7 SLC25A32 MC1R FAXC UCKL1 ENKD1 CYRIB UACA SDC4 ARHGAP29 CDH24 ZNF319 NKRF ETS1 PEX39 IPO8 BNIP3L CMTM6 HSPH1 KIF20B HLA-A CRLS1 CRY2 HSF4 BMPR2 LRATD2 ADGRB2 TNFRSF10D HAP1 HAUS6 TBC1D4 CLDN11 NEXN GLRX2 MFGE8 BNIP2 HS1BP3 NISCH CLASRP NUDT8 LAYN ECT2 LSM5 TMEM79 HIF1A ARVCF MPP2 GABPB1 ALKBH6 ASPH CEMIP2 AKAP12 ERCC6L NIBAN1 SPCS3 NAAA RLF BLVRB ZFYVE19 DNAH1 HEXIM2 WDR90 RARS1 MST1 TMEM98 KRABD3 PLEKHA4 ARMCX2 CIRBP ATP7A NPTXR BACH1 INPP5K SNRPE C1QL4 ALG2 CDV3 FBXO32 MZT2A KIF18A LDLRAP1 C12orf57 PPP2R2A UBOX5 ITPKA PDE12 KCTD13 IP6K2 ADAMTS6 PLOD2 PRR14 COL6A1 H1-5 ZFAND5 MZT2B TBC1D10A SFXN2 EEF1E1 SLC35B3 TESK1 BBS7 FBXO28 ATOH8 TYSND1 HEXA ZNF251 CCNH NPC2 APBB3 CYBC1 VPS37C GMFB OSBPL10 LOX SEMA6C EMILIN2 MGMT LRRC37A3 PTGES3 SLC4A11 NUDT18 CHIC1 HAUS8 LTBP4 GDPD5 ABCF3 PKIA GDF15 FAM171A2 FOXA1 ADAMTS16 RASSF5 C1GALT1C1 SPDL1 TM9SF3 ABTB1 SPEN S1PR3 SYTL2 DUSP22 MAPK6 SAMD9 DCAF6 CETN2 TAF1C SINHCAF GADD45B RTN4R ZCCHC2 PPP1CC PICALM VPS26A KREMEN1 WDR83 EPAS1 STRN3 ZNF775 NBPF3 RBPJ DST CCDC88A KMT5C ANLN LRP3 ASF1A ZNF700 SLC68A1 WDR3 ZHX1 TWF1 PRKCQ GNG12 ING4 ADAM9 CCAR1 ADAM11 ANKRD12 MAGOH APOL1 YPEL1 IPMK DNAJB4 SELENOM GDAP2 RAPH1 HBS1L PPP1R16B MAGT1 TAF6L KLHL36 PUS7 ELMOD2 MYO1D TRIM3 WWP1 C14orf132 FAHD2B GPC2 TPRA1 WNT5A IRF5 GSDMD RIMS4 WWTR1 CALM2 ZFAND2A TMEM121 PACSIN3 NGFR ARHGEF16 ZNF524 ACACB EIF2A POMP KATNBL1 AHNAK TMEM107 BOLA1 TREX1 MEST OGFOD3 SGTB KLHL22 PPIH FDX2 MEIS3 TNC PRAF2 NUP35 RSU1 MCRIP1 SLC25A28 YPEL3 KLHL12 YOD1 MUTYH NLN NAGLU AGPAT5 MROH6 CIP2A ST6GALNAC4 RRAS2 GLIS3 HMGB1 MDK RHBDF1 RAD52 EVI5L FTL LURAP1L KHK PPM1H NABP1 RSBN1L LPAR1 SERPINB7 CISD2 CARMIL2 ZMAT5 PTPN12 ISL2 CCT2 ANKRD33B TOP2B SMURF2 UBE3D USP15 TFPI2 PPCDC OS9 SCAF11 GPSM1 PSPC1 RAB8B FAM50B OPA1 RALGPS2 ME1 TNFRSF19 SHLD1 FBXO33 DRC4 CKB PANX1 MOSPD3 DTD2 BCL10 TRAIP ZFPL1 NECAB3 FOXG1 GPR162 BOD1L1 DDX21 CNN3 MACF1 FAM86B1 HLTF BTAF1 PARP12 DEPDC1 FAM107B OSBP2 ANKRD50 TSLIG3A ECI1 LRRC45 NF1 SLC38A2 INPP4B CHURC1 RETSAT RTN3 XPO1 LRRC75A MAT2A DNTTIP2 GALNT16 SLAIN2 TM7SF2 NDRG2 NDRG4 BHLHE41 PRELID3B PFKFB3 ARHGAP5 DDX3Y SNED1 CCNB1 DPM2 H1-10 BTG2 EIF3J MMP24 ATG16L2 ZNF672 METTL25B TMBIM4 PLK4 CDC42BPG ANKRD9 ITPR2 FAM131A SIRT7 PRRT3 BMPER SH3TC2 PRR22 GLI4 FIZ1 PDS5B PRX TNPO1 ZBED8 MYO9A BAX SEMA3A TMEM59L MTHFR GTPBP3 DPM3 BTBD1 MTDH FERRY3 ECM1 MYCBP2 RB1CC1 FAM162A SLC25A42 IL1RAP ARLN CCNE2 TRPM4 ABHD13 SENP6 CRACD HAUS5 RAB2A CCDC24 KRT17 RBBP6 ZFHX4 RAP1GAP2 HRH1 UAP1 TLCD2 ANXA3 RAB36 SULF2 ZKSCAN3 HSP90B1 IGFBPL1 LLGL2 KCNMA1 SSR1 HSPE1 PC KNL1 LNPK LHPP LDAF1 GPRIN1 BMP2K PABPC1L SYNCRIP EEPD1 ELOVL6 RPS18 EFR3A IDI2 GORASP2 RGS14 C1R INPP5E NFKBIB SON PAOX MKI67 ACSL4 TMEM8B SLC44A2 CDK6
